Source: Rummagene, which extracts columns of genes from supplementary tables. Genes are given as human symbols even where the study used another organism, and not in the table's order.

Genes (6): LRP5, PLOD2, PLS3, SGMS2, WNT1, XYLT2
Column: luaf205.nxml-Table_1-Gene

Paper: PMC12461571
